Paper: PMC9437926
Source: Rummagene, which extracts columns of genes from supplementary tables. Genes are given as human symbols even where the study used another organism, and not in the table's order.

Column: NIHMS1830656-supplement-3.xlsx-proteinsgroups_LFQ-Gene_names
Caption: disulfide isomerases, namely PDI and Erp44; and both subunits of the regulatory glucosidase II (**Table S2**)
Genes (697): ABCD3, ABCE1, ABCF1, ABCF2, ACAD11, ACAP2, ACOT13, ACSL3, ACTN1, ACTN4, ACTR2, ACTR3, ADSL, AFDN, AFG3L2, AGL, AGPS, AGTRAP, AHCY, AIMP1, ALCAM, ALDH18A1, ALDH7A1, ALDH9A1, ALYREF, AMOT, ANP32A, ANP32B, ANXA11, ANXA6, AP1G1, AP1M1, AP3D1, AP3S1, APMAP, APOO, ARPC1B, ARPC2, ARPC3, ASCC2, ASCC3, ATL3, ATP1A1, ATP1B3, ATP2A2, ATP5MK, ATP6V1A, ATP6V1B2, ATP6V1C1, ATP6V1E1, ATXN2, ATXN2L, BANF1, BCAP31, BLOC1S2, BOLA2, BRI3BP, BTF3, BUB3, BZW2, C19orf18, C2orf72, C8orf33, CACNG6, CACYBP, CAD, CALML5, CALU, CAND1, CANX, CAPRIN1, CAPZA1, CAPZA2, CAPZB, CAT, CCDC22, CCDC47, CCDC51, CCDC93, CCT3, CCT4, CCT6A, CCT7, CCT8, CD81, CDC20B, CDC42, CDIPT, CDK5RAP3, CDO1, CFAP74, CHCHD3, CHCHD6, CKAP4, CKAP5, CLCC1, CLIC1, CLINT1, CLNS1A, CLPB, CLTA, CLTC, CNBP, CNIH4, CNOT1, CNOT10, CNOT11, CNOT2, CNOT9, CNP, CNPY2, COLGALT1, COMMD5, COMT, COPA, COPB1, COPB2, COPE, COPG2, COPZ1, CORO1C, COX6B1, COX6C, COXFA4, CPD, CPT1A, CPVL, CROCC, CRYZ, CSE1L, CSPG4, CSRP2, CSTB, CTNNB1, CYB5A, CYB5R3, CYCS, DAD1, DCD, DCTN3, DCXR, DDB1, DDOST, DDRGK1, DDX1, DDX17, DDX20, DDX5, DDX6, DENR, DHCR7, DHX29, DHX30, DHX36, DHX57, DHX9, DNAJA1, DNAJA2, DNAJB11, DNAJC10, DNAJC11, DNAJC13, DNAJC8, DNM2, DPM1, DRG1, DSC1, DSG1, DSG2, DTD1, DTYMK, DUSP12, DYNLT1, EBP, EDC4, EDF1, EEF1A2, EEF1B2, EEF1D, EEF1G, EEF2, EHD4, EIF2A, EIF2B1, EIF2D, EIF2S1, EIF2S2, EIF3D, EIF3E, EIF3F, EIF3G, EIF3I, EIF3K, EIF3L, EIF3M, EIF4A1, EIF4A2, EIF4B, EIF4E, EIF5, EIF5B, EIPR1, ELAVL1, ELOB, EMC1, EMC2, EMD, EML4, ENAH, ENO1, EPB41L3, EPHX1, EPRS1, ERGIC1, ERH, ERO1A, ERP44, ESYT2, ETF1, ETFB, EWSR1, EXOSC3, FABP5, FAF2, FAM120A, FAM162A, FAM50A, FAM91A1, FARSB, FASN, FASTKD3, FASTKD4, FAU, FEN1, FHL1, FKBP15, FKBP3, FKBP4, FKBP8, FLNB, FLOT1, FTH1, FUBP1, FXR2, G3BP2, GANAB, GDI2, GEMIN2, GEMIN4, GEMIN5, GHITM, GLA, GLG1, GNB1, GOLIM4, GPI, GPR180, GRSF1, GTPBP1, GYS1, HACD2, HACD3, HAX1, HCFC1, HDHD5, HDLBP, HEXA, HEXB, HGS, HK1, HK2, HM13, HMGB2, HMOX2, HNRNPA0, HNRNPAB, HNRNPH1, HNRNPK, HNRNPL, HPRT1, HSD17B10, HSD17B12, HSD17B4, HSDL2, HSP90AB1, HSPA14, HSPD1, HYOU1, IFRD1, IGF2BP1, IGF2BP2, IGF2BP3, IGF2R, ILF2, ILF3, IMMT, IMPDH2, IPO9, IRS4, ITGB1, JAGN1, JUP, KARS1, KATNAL2, KCNH4, KCTD12, KHDRBS1, KHSRP, KIF11, KPNA2, KPNB1, KPRP, KRT1, KRT2, KTN1, LAMP1, LAMP2, LAMTOR1, LAMTOR3, LAMTOR4, LARP1, LARP4B, LBR, LDHB, LGALS7, LGMN, LMAN1, LMAN2, LNPEP, LRRC47, LRRC59, LSM1, LSM12, LUC7L, LUC7L2, LYRM7, LYZ, M6PR, MACROD1, MANF, MAP4, MAPRE1, MARCKS, MARCKSL1, MBNL1, MGST3, MIF, MLEC, MLST8, MOV10, MTX1, MTX2, MYDGF, MYH10, MYH9, MYL6, NAA25, NAB2, NCAPD2, NCAPG, NCAPH, NCCRP1, NCKAP1, NCLN, NCSTN, NDFIP1, NDUFA11, NDUFA12, NDUFA13, NDUFA2, NDUFA5, NDUFA6, NDUFA7, NDUFA8, NDUFAF4, NDUFB1, NDUFB10, NDUFB3, NDUFB4, NDUFB6, NDUFB7, NDUFS5, NHERF1, NIPSNAP1, NIPSNAP2, NME1, NMT1, NONO, NPC2, NPLOC4, NPM1, NPM3, NSDHL, NSF, NSUN2, NT5DC2, NUCLEOLIN, NUDT21, NUP205, NUP210, OBI1, OCIAD1, OGT, P4HA1, P4HB, PA2G4, PABPC4, PABPN1, PACSIN2, PAICS, PARP1, PCBP1, PCBP2, PCNA, PCYOX1, PDAP1, PDCD4, PDCD6, PDIA3, PDIA6, PFKL, PFN1, PGRMC1, PGRMC2, PHB2, PIGS, PIP, PKP1, PLBD2, PLOD1, PLOD2, PLS3, PNO1, PODXL, POLD4, POLDIP2, POLR2H, PPIL4, PPP1CC, PRAF2, PRDX1, PREB, PRKAR2A, PRKCSH, PRKDC, PRKRA, PRMT5, PRPF19, PRPF31, PRPF8, PRPSAP1, PRPSAP2, PRRC2A, PRRC2C, PSAT1, PSMA2, PSMA3, PSMA4, PSMA5, PSMA6, PSMB1, PSMB2, PSMB3, PSMB4, PSMB5, PSMB6, PSMB7, PSMC1, PSMC2, PSMC3, PSMC4, PSMD1, PSMD10, PSMD11, PSMD12, PSMD13, PSMD14, PSMD3, PSMD4, PSMD6, PSMD7, PSME2, PTBP1, PTGES3, PTGFRN, PTK7, PTPN1, PUM1, PYM1, QKI, QPCT, QPCTL, RAB10, RAB14, RAB1A, RAB1B, RAB21, RAB2B, RAB35, RAB39A, RAB3GAP2, RAB7A, RAB8A, RACK1, RANBP1, RAVER1, RBX1, RCC2, RCN2, RDH11, RDX, RECQL, REEP5, RER1, RFC3, RHBDD1, RNF5, ROCK1, ROMO1, RPL14, RPN1, RPN2, RRAS2, RRBP1, RTCB, RTN3, RTRAF, RUVBL1, RUVBL2, S100A8, SACM1L, SAMM50, SBSN, SCAMP1, SCAMP2, SCAMP3, SCFD1, SCP2, SCPEP1, SCYL2, SEC22B, SEC23A, SEC23B, SEC24B, SEC24C, SEC61A1, SEC61B, SEC63, SERBP1, SERINC1, SERPINH1, SF3B3, SFN, SFPQ, SFXN1, SFXN3, SKIC3, SLC13A2, SLC16A1, SLC1A5, SLC25A17, SLC25A4, SLC25A5, SLC25A6, SLC35A4, SLC35E1, SLC3A2, SLC7A1, SLC7A5, SMC3, SMC4, SNAP23, SNAPIN, SND1, SNRNP200, SNRPA, SNRPB2, SNRPD1, SNRPD2, SNRPD3, SNRPE, SNRPF, SNX12, SNX2, SNX27, SNX3, SORT1, SPCS2, SPTLC1, SRP14, SRP54, SRP68, SRP9, SRPK1, SRPRB, SSB, SSR1, SSR3, SSR4, SSRP1, STAU1, STK38, STMN1, STMN2, STRAP, STT3B, STX12, STX7, STXBP3, SUGT1, SUMO2, SUPT16H, SURF4, SYNCRIP, SYNGR1, SYNGR2, TAGLN2, TCP1, TECR, TFRC, TIMCC, TIMELESS, TMCO1, TMED10, TMED3, TMED9, TMEM14C, TMEM256, TMEM258, TMEM97, TMX1, TPP1, TPP2, TPR, TPT1, TRAPPC3, TRIM21, TRIM25, TRIM4, TRMT1L, TSLIG3A, TSLIG3B, TSN, TSR1, TST, TUBGCP2, TUBGCP3, TXLNA, TXN, TXNDC12, UBAP2L, UCHL5, UFL1, UGGT1, UPF1, UPF3B, UQCR10, UQCRB, UQCRQ, USP10, USP9X, VAC14, VAMP8, VAPA, VAPB, VARS1, VAT1, VDAC1, VDAC2, VDAC3, VMA21, VPS16, VPS18, VPS26A, VPS33A, VPS45, VTI1B, WASHC4, WASHC5, WDFY1, WDR77, XRCC5, XRCC6, YBX1, YIF1A, YIF1B, YIPF5, YTHDF2, YWHAG, YWHAH, YWHAQ, YWHAZ, ZC3H15, ZC3HAV1, ZCCHC3, ZMPSTE24, ZW10

Column: NIHMS1830656-supplement-3.xlsx-filtered_peptides-Gene_names
Caption: disulfide isomerases, namely PDI and Erp44; and both subunits of the regulatory glucosidase II (**Table S2**)
Genes (1102): AARS2, ABCB7, ABCD3, ABCE1, ABCF1, ABCF2, ABHD10, ACAA2, ACAD11, ACAD9, ACADM, ACADSB, ACAP2, ACAT1, ACO2, ACOT13, ACSL3, ACTG1, ACTN1, ACTN4, ACTR1A, ACTR2, ACTR3, ADSL, AFDN, AFG3L2, AGL, AGPS, AGTRAP, AHCY, AIFM1, AIMP1, AK2, AKAP1, AKR1B1, ALCAM, ALDH18A1, ALDH1B1, ALDH1L1, ALDH1L2, ALDH2, ALDH5A1, ALDH6A1, ALDH7A1, ALDH9A1, ALYREF, AMOT, ANKFY1, ANKIB1, ANP32A, ANP32B, ANXA11, ANXA6, AP1B1, AP1G1, AP1M1, AP3D1, AP3S1, APEX1, APMAP, APOO, ARCN1, ARF5, ARL8A, ARPC1B, ARPC2, ARPC3, ASCC2, ASCC3, ATAD3A, ATL3, ATP1A1, ATP1B3, ATP2A2, ATP5F1C, ATP5F1E, ATP5IF1, ATP5ME, ATP5MF-PTCD1, ATP5MG, ATP5MK, ATP5PD, ATP5PO, ATP6V0A1, ATP6V1A, ATP6V1B2, ATP6V1C1, ATP6V1E1, ATXN2, ATXN2L, BANF1, BAX, BCAP31, BCAT2, BCL2L13, BCS1L, BLOC1S2, BOLA2, BRI3BP, BTF3, BUB3, BZW1, BZW2, C19orf18, C1QBP, C2orf72, C8orf33, CACNG6, CACYBP, CAD, CALML5, CALU, CAMSAP3, CAND1, CANX, CAPRIN1, CAPZA1, CAPZA2, CAPZB, CAT, CCDC22, CCDC47, CCDC51, CCDC93, CCT3, CCT4, CCT6A, CCT7, CCT8, CD81, CDC20B, CDC42, CDIPT, CDK5RAP3, CDO1, CFAP74, CHCHD1, CHCHD2, CHCHD3, CHCHD6, CKAP4, CKAP5, CKMT1A, CLCC1, CLIC1, CLINT1, CLNS1A, CLPB, CLPP, CLTA, CLTC, CMC1, CNBP, CNIH4, CNOT1, CNOT10, CNOT11, CNOT2, CNOT9, CNP, CNPY2, COLGALT1, COMMD5, COMT, COPA, COPB1, COPB2, COPE, COPG1, COPG2, COPZ1, CORO1C, COX4I1, COX5A, COX5B, COX6A1, COX6B1, COX6C, COXFA4, CPD, CPOX, CPT1A, CPT2, CPVL, CROCC, CRYZ, CS, CSE1L, CSNK2A2, CSPG4, CSRP2, CSTB, CTNNA1, CTNNB1, CYB5A, CYB5R3, CYC1, CYCS, CYFIP1, DAD1, DAP3, DARS1, DARS2, DBT, DCD, DCTN3, DCXR, DDB1, DDOST, DDRGK1, DDX1, DDX17, DDX20, DDX3X, DDX5, DDX6, DENR, DHCR7, DHTKD1, DHX29, DHX30, DHX36, DHX57, DHX9, DIABLO, DIS3, DLAT, DLD, DLST, DNAJA1, DNAJA2, DNAJA3, DNAJB11, DNAJC10, DNAJC11, DNAJC13, DNAJC19, DNAJC8, DNM2, DPM1, DRG1, DSC1, DSG1, DSG2, DSP, DTD1, DTYMK, DUSP12, DYNC1H1, DYNC1I2, DYNC1LI1, DYNLT1, EBP, ECH1, ECHS1, ECI1, EDC4, EDF1, EEF1A2, EEF1B2, EEF1D, EEF1G, EEF2, EHD4, EIF2A, EIF2B1, EIF2D, EIF2S1, EIF2S2, EIF2S3, EIF3C, EIF3D, EIF3E, EIF3F, EIF3G, EIF3I, EIF3K, EIF3L, EIF3M, EIF4A1, EIF4A2, EIF4B, EIF4E, EIF4G1, EIF4G2, EIF4G3, EIF5, EIF5A, EIF5B, EIF6, EIPR1, ELAVL1, ELOB, EMC1, EMC2, EMD, EML4, ENAH, ENO1, EPB41L2, EPB41L3, EPHX1, EPRS1, ERGIC1, ERH, ERLIN2, ERO1A, ERP44, ESYT2, ETF1, ETFA, ETFB, EWSR1, EXOSC3, EZR, FABP5, FAF2, FAM120A, FAM162A, FAM50A, FAM91A1, FARSB, FASN, FASTKD3, FASTKD4, FAU, FEN1, FH, FHL1, FIS1, FKBP15, FKBP3, FKBP4, FKBP8, FLNA, FLNB, FLOT1, FTH1, FUBP1, FXR2, G3BP2, GADD45GIP1, GANAB, GATD3, GCDH, GDI2, GEMIN2, GEMIN4, GEMIN5, GFM1, GHITM, GLA, GLG1, GLS, GLUD1, GNB1, GNB2, GNL3, GOLIM4, GOT2, GPD2, GPI, GPR180, GRPEL1, GRSF1, GTPBP1, GYS1, H1-2, HACD2, HACD3, HADH, HADHA, HADHB, HAX1, HCCS, HCFC1, HDHD5, HDLBP, HEXA, HEXB, HGS, HIBADH, HIBCH, HIGD1A, HIGD2A, HINT2, HK1, HK2, HM13, HMGB1, HMGB2, HMOX2, HNRNPA0, HNRNPA2B1, HNRNPA3, HNRNPAB, HNRNPC, HNRNPH1, HNRNPK, HNRNPL, HNRNPM, HNRNPU, HPRT1, HSD17B10, HSD17B12, HSD17B4, HSDL2, HSP90AB1, HSPA14, HSPD1, HSPE1, HYOU1, IARS2, IBA57, IDH2, IDH3A, IDH3B, IFRD1, IGF2BP1, IGF2BP2, IGF2BP3, IGF2R, ILF2, ILF3, IMMT, IMPDH2, IPO9, IQGAP2, IRS4, ITGB1, IVD, JAGN1, JUP, KARS1, KATNAL2, KCNH4, KCTD12, KGD4, KHDRBS1, KHSRP, KIF11, KPNA2, KPNB1, KPRP, KRT2, KTN1, LAMP1, LAMP2, LAMTOR1, LAMTOR3, LAMTOR4, LARP1, LARP4B, LARS1, LARS2, LBR, LDHB, LETM1, LGALS7, LGMN, LMAN1, LMAN2, LNPEP, LONP1, LRP1, LRPPRC, LRRC47, LRRC59, LSM1, LSM12, LUC7L, LUC7L2, LYRM7, LYZ, M6PR, MACROD1, MANF, MAP1B, MAP4, MAPRE1, MARCKS, MARCKSL1, MAVS, MBNL1, MCCC2, MCM3, MDH2, ME2, MGST3, MIF, MLEC, MLST8, MMAB, MMUT, MOV10, MRM3, MRPL1, MRPL11, MRPL12, MRPL13, MRPL14, MRPL15, MRPL16, MRPL17, MRPL18, MRPL19, MRPL2, MRPL20, MRPL21, MRPL22, MRPL23, MRPL24, MRPL27, MRPL28, MRPL3, MRPL32, MRPL37, MRPL38, MRPL39, MRPL4, MRPL41, MRPL43, MRPL44, MRPL45, MRPL46, MRPL47, MRPL48, MRPL49, MRPL50, MRPL53, MRPL54, MRPL55, MRPL58, MRPL9, MRPS10, MRPS11, MRPS12, MRPS14, MRPS15, MRPS16, MRPS18A, MRPS18B, MRPS2, MRPS21, MRPS22, MRPS23, MRPS24, MRPS25, MRPS26, MRPS27, MRPS28, MRPS30, MRPS31, MRPS33, MRPS34, MRPS35, MRPS5, MRPS6, MRPS7, MRPS9, MTCH2, MTHFD1, MTHFD1L, MTHFD2, MTIF2, MTX1, MTX2, MYDGF, MYH10, MYH9, MYL6, NAA15, NAA25, NAB2, NAPA, NCAPD2, NCAPG, NCAPH, NCCRP1, NCKAP1, NCLN, NCSTN, NDFIP1, NDUFA10, NDUFA11, NDUFA12, NDUFA13, NDUFA2, NDUFA5, NDUFA6, NDUFA7, NDUFA8, NDUFA9, NDUFAB1, NDUFAF2, NDUFAF4, NDUFB1, NDUFB10, NDUFB11, NDUFB3, NDUFB4, NDUFB6, NDUFB7, NDUFB8, NDUFB9, NDUFC2, NDUFS1, NDUFS2, NDUFS3, NDUFS5, NDUFS6, NDUFS7, NDUFS8, NDUFV1, NDUFV2, NFS1, NHERF1, NIPSNAP1, NIPSNAP2, NME1, NMT1, NNT, NONO, NPC2, NPLOC4, NPM1, NPM3, NSDHL, NSF, NSUN2, NT5DC2, NUCLEOLIN, NUDT21, NUP205, NUP210, OAT, OBI1, OCIAD1, OGDH, OGT, OPA1, OXA1L, OXCT1, P3H1, P4HA1, P4HB, PA2G4, PABPC1, PABPC4, PABPN1, PACSIN2, PAICS, PARP1, PCBP1, PCBP2, PCK2, PCNA, PCYOX1, PDAP1, PDCD4, PDCD6, PDHA1, PDHB, PDHX, PDIA3, PDIA6, PFKL, PFN1, PGAM1, PGAM5, PGRMC1, PGRMC2, PHB1, PHB2, PIGS, PIP, PITRM1, PKP1, PLBD2, PLOD1, PLOD2, PLS3, PMPCA, PMPCB, PNO1, PNPT1, PODXL, POLD4, POLDIP2, POLR2H, POLRMT, POR, PPIF, PPIL4, PPP1CC, PPP2R1A, PRAF2, PRDX1, PRDX3, PREB, PRKAR2A, PRKCSH, PRKDC, PRKRA, PRMT5, PRPF19, PRPF31, PRPF8, PRPS1, PRPSAP1, PRPSAP2, PRRC2A, PRRC2C, PSAT1, PSMA1, PSMA2, PSMA3, PSMA4, PSMA5, PSMA6, PSMA7, PSMB1, PSMB2, PSMB3, PSMB4, PSMB5, PSMB6, PSMB7, PSMC1, PSMC2, PSMC3, PSMC4, PSMC5, PSMD1, PSMD10, PSMD11, PSMD12, PSMD13, PSMD14, PSMD2, PSMD3, PSMD4, PSMD6, PSMD7, PSME2, PTBP1, PTCD3, PTGES3, PTGFRN, PTK7, PTPN1, PTRH2, PUM1, PUS1, PYCR1, PYCR2, PYGL, PYM1, QKI, QPCT, QPCTL, RAB10, RAB14, RAB1A, RAB1B, RAB21, RAB2B, RAB35, RAB39A, RAB3GAP2, RAB5A, RAB5B, RAB5C, RAB6A, RAB7A, RAB8A, RACK1, RAN, RANBP1, RAP1B, RARS1, RAVER1, RBMX, RBX1, RCC2, RCN2, RDH11, RDX, RECQL, REEP5, RER1, RFC3, RHBDD1, RHOT1, RIOK1, RNF5, ROCK1, ROMO1, RPL10, RPL10A, RPL11, RPL12, RPL13, RPL13A, RPL14, RPL15, RPL18, RPL18A, RPL19, RPL21, RPL22, RPL22L1, RPL23, RPL23A, RPL26, RPL26L1, RPL27, RPL27A, RPL28, RPL29, RPL3, RPL30, RPL31, RPL32, RPL34, RPL35, RPL35A, RPL36, RPL36AL, RPL37, RPL37A, RPL38, RPL39, RPL4, RPL5, RPL6, RPL7, RPL7A, RPL8, RPL9, RPLP0, RPLP1, RPLP2, RPN1, RPN2, RPS10, RPS11, RPS12, RPS13, RPS14, RPS15, RPS16, RPS17, RPS18, RPS19, RPS20, RPS21, RPS23, RPS24, RPS25, RPS26, RPS27, RPS27L, RPS28, RPS29, RPS3, RPS3A, RPS4X, RPS5, RPS6, RPS7, RPS8, RPS9, RPSA, RRAS2, RRBP1, RTCB, RTN3, RTRAF, RUVBL1, RUVBL2, S100A8, SACM1L, SAMM50, SBDS, SBSN, SCAMP1, SCAMP2, SCAMP3, SCFD1, SCO1, SCO2, SCP2, SCPEP1, SCYL2, SDHA, SDHB, SDHC, SEC22B, SEC23A, SEC23B, SEC24B, SEC24C, SEC61A1, SEC61B, SEC63, SEPTIN11, SEPTIN8, SEPTIN9, SERBP1, SERINC1, SERPINH1, SF3B3, SFN, SFPQ, SFXN1, SFXN3, SKIC3, SLC12A4, SLC13A2, SLC16A1, SLC1A5, SLC25A1, SLC25A10, SLC25A11, SLC25A13, SLC25A17, SLC25A24, SLC25A3, SLC25A4, SLC25A5, SLC25A6, SLC35A4, SLC35E1, SLC3A2, SLC7A1, SLC7A5, SLIRP, SMC3, SMC4, SNAP23, SNAPIN, SND1, SNRNP200, SNRPA, SNRPB2, SNRPD1, SNRPD2, SNRPD3, SNRPE, SNRPF, SNX12, SNX2, SNX27, SNX3, SOD2, SORT1, SPCS2, SPTLC1, SRP14, SRP54, SRP68, SRP9, SRPK1, SRPRB, SRSF1, SSB, SSBP1, SSR1, SSR3, SSR4, SSRP1, STAU1, STK38, STMN1, STMN2, STOML2, STRAP, STT3B, STX12, STX7, STXBP3, SUCLG1, SUCLG2, SUGT1, SUMO2, SUPT16H, SURF4, SYNCRIP, SYNGR1, SYNGR2, TACC3, TACO1, TAGLN2, TAMM41, TARS1, TARS2, TCP1, TECR, TFAM, TFRC, TIMCC, TIMELESS, TIMM50, TIMM9, TMCO1, TMED10, TMED3, TMED9, TMEM14C, TMEM256, TMEM258, TMEM97, TMX1, TOMM20, TOMM40, TOMM70, TPP1, TPP2, TPR, TPT1, TRAP1, TRAPPC3, TRIM21, TRIM25, TRIM28, TRIM4, TRMT10C, TRMT1L, TSFM, TSLIG3A, TSLIG3B, TSN, TSR1, TST, TUBB, TUBG2, TUBGCP2, TUBGCP3, TUFM, TXLNA, TXN, TXNDC12, UBA52, UBAP2L, UCHL5, UFL1, UGGT1, UPF1, UPF3B, UQCR10, UQCRB, UQCRC1, UQCRC2, UQCRFS1, UQCRH, UQCRQ, USP10, USP9X, VAC14, VAMP3, VAMP8, VAPA, VAPB, VARS1, VAT1, VDAC1, VDAC2, VDAC3, VMA21, VPS16, VPS18, VPS26A, VPS33A, VPS35, VPS45, VTI1B, WARS1, WASHC4, WASHC5, WDFY1, WDR77, XPO1, XRCC5, XRCC6, YARS1, YARS2, YBX1, YIF1A, YIF1B, YIPF5, YTHDF2, YWHAG, YWHAH, YWHAQ, YWHAZ, ZC3H15, ZC3HAV1, ZCCHC3, ZFAND1, ZMPSTE24, ZW10

Column: NIHMS1830656-supplement-2.xlsx-siRNAscreen_set_1-Unnamed_0; NIHMS1830656-supplement-2.xlsx-1_set-Sequences_by_Ord-Unnamed_5
Caption: increase, nine other candidates also showed a clear effect (Figures 1B and S1A and **Table S1**)
Genes (41): AMFR, AUP1, BCAP29, CANX, DERL1, DERL2, DERL3, DNAJC10, EDEM1, EDEM2, EMC1, ERO1A, FAF2, FAM8A1, FOXRED2, HERPUD1, HM13, HSP90B1, HSPA5, KPNB1, MAN1B1, OS9, PDIA2, PSMD2, RHBDD1, RNF5, SARAF, SEC61A1, SEL1L, SELENOS, SVIP, SYVN1, TOR1A, TRAM1, UBAC2, UBE2G2, UBE2J1, UBE4A, UBXN4, VCP, VCPIP1

Column: NIHMS1830656-supplement-2.xlsx-siRNAscreen_set_2-Unnamed_0; NIHMS1830656-supplement-2.xlsx-2_set-Sequences_by_Ord-Unnamed_5
Caption: increase, nine other candidates also showed a clear effect (Figures 1B and S1A and **Table S1**)
Genes (57): AHSA1, ANKRD13C, CALR, CALR3, CLGN, CLU, CNPY3, DDOST, DNAJB11, DNAJC1, DNAJC14, DNAJC3, EDEM3, ERLEC1, ERLIN2, ERO1B, ERP29, ERP44, FBXO2, HSPA13, HYOU1, INSIG1, LMAN1, LMAN1L, LMAN2, LMAN2L, MESD, MTTP, NHLRC1, P4HA1, P4HA2, P4HA3, P4HB, PDIA3, PDIA4, PDIA6, PEDS1, PLAA, RHBDD1, SIL1, SSR1, SUMF1, SUMF2, SURF4, TMEM106C, TMEM132A, TMEM147, TMEM174, TMEM43, TMEM67, TOR1B, TOR3A, TXNDC5, UBE2J2, UGT1A1, VCPKMT, YOD1
